Gene lists read by software from the paper's tables and supplementary files (Rummagene). Names were converted to human gene symbols, whatever the organism studied; row order is not kept.

Genes (23): COL12A1, CILP, PRELP, MFGE8, COL2A1, SPP1, CHAD, COL6A3, COL6A2, ACAN, MATN3, COL9A1, FN1, COL11A1, PRG4, MATN1, CLU, COMP, COL6A1, VTN, COL1A1, LMNA, THBS1
Column: zqac008.nxml--Protein_name
Caption: animals is synthesized in a smaller amount as compared to 25-wk group (Figure 4B, **Table 3**)  Effect of age on the absolute synthesis rate of targeted articular cartilage matrix proteinsACANASPN*BGN*DCN*FMOD*FN1LUM*OGN*PRELPPRG4COL1A1COL2A1COL6A1COL6A2COL6A3COL9A1COL11A1COL12A1CHADCHIL3CILPCLUCOMPLMNAMATN1MATN3MFGE8SPP1THBS1VTN

Genes (34): COL12A1, FMOD, COL6A1, MATN1, CHAD, FN1, LUM, DCN, ASPN, COMP, PRG4, ACAN, PRELP, COL1A1, COL11A1, COL9A1, BGN, COL6A3, CILP, SPP1, CLU, HSPA1A, LMNA, DNMBP, HSP90AB1, MATN3, THBS1, MFGE8, HSPA5, VTN, COL6A2, PPIA, COL2A1, OGN
Column: zqac008_Supplemental_File.docx-0-Unnamed_0
Caption: for 25-wk-old animals with and without the 30-d labeling timepoint. The differences were negligible (**Supplementary Table 1**)  Click here for additional data file

Genes (29): BGN, PRELP, LMNA, COL6A3, COL1A1, FN1, CHAD, CILP, COL6A2, MATN3, COL2A1, COMP, FMOD, COL12A1, DCN, COL6A1, OGN, SPP1, COL9A1, COL11A1, PRG4, ASPN, MFGE8, VTN, MATN1, THBS1, ACAN, CLU, LUM
Column: zqac008_Supplemental_File.docx-1-Unnamed_0
Caption: for 25-wk-old animals with and without the 30-d labeling timepoint. The differences were negligible (**Supplementary Table 1**)  Click here for additional data file

Paper: PMC8991031
